Gene lists read by software from the paper's tables and supplementary files (Rummagene). Names were converted to human gene symbols, whatever the organism studied; row order is not kept.

Genes (714): RPS15A, FAM50A, THOC7, RAC1, ILF2, DDX50, WRNIP1, NCBP3, TRA2A, GOLIM4, MEX3A, MFAP1, PHB2, HNRNPH1, STAU2, XRCC4, ATAD3A, XPR1, RER1, AQR, MAGOH, LDHB, CACTIN, NCBP1, TCERG1, CFAP20, SAFB2, PA2G4, SF3B4, NPM1, PARP1, SBSN, WDR83, RPL36, ILF3, PRPF31, TMED9, HSPE1, EIF2S3, DDX6, RPLP1, MCM4, PPIL4, SEPTIN11, RBM15, RAB14, CKB, CALR, RAVER1, RPL7, DIAPH1, TUBA1B, SAFB, LENG1, RPL18A, GPATCH1, PPIB, FUBP1, H1-5, SART1, FUBP3, STRBP, H2AC14, MATR3, TPM4, TJP1, RPL12, ADGRG4, MS4A10, SRSF1, STAM, RPL22, ACAT2, DDX17, HNRNPA2B1, ZCCHC17, CHMP4B, SLC25A5, ERH, FKBP3, HNRNPA0, BCAS2, CNTLN, ZMAT2, FXR1, SAR1B, ATP5F1B, DYNC1I2, VDAC1, CCAR2, SNRPE, DDX1, DHX40, TOMM40, CD2BP2, TBCA, RPIA, CCNYL1B, YBX1, SSBP1, DDX39B, CDC5L, H1-2, SYT2, AP2B1, PRDX2, CDK12, HRG, LIG3, RPL35A, GSTP1, PQBP1, IDH1, MARCKS, TALDO1, MTREX, RPS27L, SNRPF, SLU7, HNRNPUL1, U2SURP, KPNB1, PCBP2, TUBB4A, APOA1, PPIL1, RPS8, ABCB6, PTBP2, OSBPL8, TFRC, PAXBP1, AHCY, RPL31, SYT1, CLN6, RBM5, TRIM28, MTCL2, B3GALT6, RPL35, BTBD9, ISY1, RPS11, SSB, NCBP2, ZC3H11A, HNRNPK, FXR2, CHMP2B, PRKRA, RELCH, IGF2BP2, KIF5B, DSP, XAB2, KHDRBS1, ATP5MF, IK, TECR, PPIA, ARL6IP4, TRIM46, EMD, SMNDC1, POLDIP3, GIPC1, THOC6, HNRNPAB, SNRNP200, XRCC5, RBBP6, SNRPA1, DDOST, CSTF1, FAM76B, PRPF19, HMGCS1, C1orf35, PFN2, ACTG1, MGST3, SNRPB2, NASP, TKT, PRPF6, FUS, NUCLEOLIN, BASP1, RPL13, GNB2, UPF3B, TUBB3, NKAP, SYF2, THRAP3, RPS14, GALNT2, C9orf78, SNRPD3, SNIP1, RBM8A, SDCBP, CHTOP, PARD6G, INTS3, YWHAE, RPL23A, MYH9, SF3A1, SON, RPL28, RPL7A, CSTF2, TMPO, FLNA, RPLP0, SDE2, VANGL2, RPS23, HNRNPA1, YWHAH, FIP1L1, RTN4, PTMA, TAPT1, MAGOHB, RPL27, CASC3, SYNE1, CSNK1A1, EZR, NME2, RPL27A, RPS4Y1, HMGB2, ACAP1, P4HB, ADAR, CHMP1B, WTAP, PHF5A, PLRG1, RPS5, HSPG2, YWHAG, DGCR8, FAM32A, VIRMA, RPS20, RPL10, WWP2, SEC62, RPS18, RAB10, HSD17B4, CRABP1, SCD5, CPSF6, TRA2B, RPL37A, BCLAF1, UBL5, RAB7A, GNAI2, PRPF3, FABP7, TUBB2A, ARHGAP17, PPIH, CLTC, CDC42BPB, RPS16, PPWD1, SRSF12, RPLP2, RPS25, SRSF5, CEP131, RBM10, SLC25A6, SRRM2, VDAC2, HMGB1, PTBP1, TMX1, RPL23, RP9, PABPC4, NABP2, NUDT21, HNRNPD, HNRNPLL, RPL30, LASP1, RPS13, CPSF3, CDC40, FRG1, H4C1, PPIE, VTA1, CPSF4, GAPDH, RPL5, USP7, RBM39, TMSB15C, EEF1A1, PPIG, LSM3, SNU13, C19orf53, AP2A2, THOC5, HNRNPF, SREK1IP1, RPL26L1, CCT6A, SFPQ, PRPF4, DDX3X, ENO1, EEF2, LSM7, SGPL1, SNW1, CS, ARHGAP32, DYNC1H1, SNRPN, NEK9, RBM3, RPS24, CAAP1, FYTTD1, RPS12, RPL32, SYNCRIP, DHX36, HACD3, FASN, CCT4, RPL6, DHX15, FLOT2, PNKP, MYO1B, RPL10A, IGLL5, RPL34, DPYSL2, APOBEC3A, HSPA8, WBP11, EFTUD2, LRRC59, PRDX1, HSP90B1, BUD13, XRCC6, SCAF1, PCNT, SUPT16H, HSPA9, HSPD1, PAICS, TUBB4B, NES, SRSF10, RPS6, FAM120A, RPL17, HNRNPDL, FSCN1, CSNK2A2, SRSF7, VCP, RBMX, CSNK1E, LSM6, LSM5, RAN, RPL13A, PRPF38A, XPO1, PHB1, STOML2, TMSB10, CLASRP, MITD1, TIAL1, WDR33, EDNRB, SAR1A, SERPINH1, RPS7, APOB, RPS19, H1-4, PABPN1, DHX38, MSI1, RPL11, PCNA, PLOD1, RPL36AL, NCOA5, TPI1, SRSF9, PHGDH, RAB11B, IGF2BP3, HSP90AB1, FADS2, AP2S1, TFIP11, RPL29, SNRNP40, SLTM, DDX42, FABP5, TIMELESS, PCM1, CCNK, ZNF326, SSRP1, PABPC1, HNRNPUL2, SLC25A1, HMGA2, HYOU1, ATP5F1A, PGRMC1, LLGL1, MIF, RPSA, SRRT, PRPF8, RPL9, STIP1, STAU1, RAB39A, KEAP1, RPS4X, CORO1C, YTHDC1, RPL8, FNBP4, TBCD, WDR70, PRKDC, ZFR, PFN1, GTF2I, RPS9, GNB1, U2AF2, KCTD10, AP2A1, HNRNPM, LMNB1, RBM17, SNRNP70, EIF4A3, AGRN, PGAM1, SAP18, RBM14, SNRPA, MKRN2, MSI2, CDK11B, CAND1, EEF1G, DDX5, CWC15, ESS2, H1-10, RNPS1, ABCD3, SNRPC, THOC1, UPF1, PGAM5, ARGLU1, PRKCI, MEST, CELF1, ZKSCAN1, CALM3, FLOT1, TRIM21, CCDC12, DNAJB6, TMEM263, NUDT16L1, HADHA, HSPA6, CHMP5, SRRM1, TUFM, LSM14A, CKAP4, KPNA2, JUP, HADHB, TOMM22, MAP4, HNRNPU, COPA, SRP14, ACIN1, LUC7L2, BCAP31, SLC25A3, PRPF38B, EIF4A1, VIM, HSP90AA1, SRSF6, CCDC61, AKAP17A, RPL15, NSRP1, HNRNPH3, CCAR1, SNRPD2, FRA10AC1, LSM8, RBM22, SF3B6, CPSF2, DIPK2A, PDIA4, TUBA1A, RACK1, COX4I1, CELF2, PDIA3, RALY, GIT1, CCT5, NCAM1, KLHL12, ARL6IP1, TMSB4X, DDX39A, MAP1B, MYH10, TTYH3, CFL1, CANX, SF3B2, HNRNPL, SUN2, ARF4, CSNK2A1, KIDINS220, DHX8, TARDBP, PCBP1, GLG1, CHMP2A, AP2M1, TRIM41, NONO, GRN, KCNQ1, FMNL3, DDX41, U2AF1, ZC3H14, TUBB, EIF5B, PRMT1, ALDOA, PTK2B, CCDC9, PKM, AKAP8, COTL1, HS2ST1, RPL38, SRSF3, CLIC1, DBN1, FAU, CIRBP, CSNK2B, NAP1L1, MSN, DHCR24, PNN, NKAPD1, EEF1D, CHERP, SF3A2, HNRNPR, HSPA5, CPSF7, PARK7, RBM42, SNRK, SRP9, RPS3A, ELAVL1, PRP4K, DYNLL1, MGLL, ZC3H18, RMDN3, TRIM37, RPS27, MYO5A, RPL14, RPS10, PPIL3, THOC2, ATP5PO, SLC25A11, SEC61A2, PRPF40A, SRPK1, RPL4, ELAVL3, SNRPG, PUF60, SET, TUBB2B, VAPA, HNRNPA3, VTI1B, ZCCHC10, CRNKL1, DHX30, RPS3, YJU2B, RAB1B, RPS2, C4A, YWHAQ, USP42, RPL21, H2BC13, LAMTOR4, KARS1, SF3B1, SNRPD1, RPL3, KCNJ13, TAF15, GDI2, RBM15B, RBMX2, LZTS1, USP39, CPSF1, TRIM27, DDX23, MRPS12, SF3A3, NUSAP1, RPL18, YWHAB, IGF2BP1, ALDH3B2, SF3B3, ZC3H13, EPB41L5, ZFPL1, LSM2, CASP8AP2, LUC7L3, STMN1, SUGP2, THOC3, YWHAZ, KIF14, RBM25, DSC1, GANAB, RPS29, RPS26, CSTF3, RPL24, MYL6, KHSRP, RPL19, HNRNPC, CWC22, RNF41, FARSB, DARS1, APOA4, CTNNB1, H3C15, PI15, RPL22L1, SRSF11, MIA3, TOP1, SUMO4, ELAVL2, INIP, DBT, DHX9, SF3B5, UBR5, BUD31, ALYREF, PSMD2, EIF2S1, SMU1
Column: NIHMS2219872-supplement-7.xlsx-Ptk2b-Unnamed_12

Paper: PMC13792122
